Gene lists read by software from the paper's tables and supplementary files (Rummagene). Names were converted to human gene symbols, whatever the organism studied; row order is not kept.

Genes (91): CCN4, WIF1, NF1, SOX10, CHI3L1, GLI2, SOX21, MELK, IL1B, CNTF, MSI1, SOX11, SLC1A3, IL33, CCNA2, POU5F1, SIRT2, NES, GLI1, SOX5, GAD2, MAPT, PTCH1, NOTCH4, GPNMB, FZD2, TWIST2, GFAP, JAG1, FZD9, SMAD9, NOTCH2, MMP2, OLIG2, GLI3, PMP2, CX3CR1, SLIT2, NEUROD1, FABP7, NCAM1, PDPN, CSPG4, L1CAM, MEF2C, ITGA2, S100B, CAMK2G, RTN4RL1, SFRP4, BMP4, MKI67, VAMP2, TPH1, EZH2, RTN4R, NGFR, DLL1, SOX2, HOXB1, SOX1, MSI2, MDGA1, IL6, BMI1, CSNK2B, GMFB, MGMT, HES1, OLIG1, FZD4, SFRP2, FN1, PXN, IQGAP1, CX3CL1, KLF6, CDKN2C, VIM, ITGA6, CDCP1, KLF4, SMARCA4, DCLK1, NR2C2, TRRAP, BMPR1B, CD44, SLAIN1, ICAM1, NOG
Column: 12265_2018_9835_MOESM1_ESM.docx-0-Short_name
Caption: serum and CSF samples in all the pre- and postoperative groups, including CX3CR1, DCLK1, HE**S1**  (DOCX 799 kb)

Genes (64): EZH2, PMP2, FN1, CNTF, SMARCA4, VIM, OLIG1, GMFB, SIRT2, GLI3, FABP7, IQGAP1, PDPN, NOTCH4, GAD2, ITGA2, TRRAP, KLF6, MDGA1, IL6, CSNK2B, TWIST2, NCAM1, SFRP2, ITGA6, IL1B, CDKN2C, PXN, SLIT2, MELK, SOX2, NEUROD1, BMI1, SOX10, GLI2, IL33, CSPG4, CAMK2G, SMAD9, MMP2, NF1, FZD4, SFRP4, GLI1, CD44, CX3CL1, CHI3L1, L1CAM, NR2C2, CDCP1, FZD2, GPNMB, MGMT, FZD9, BMPR1B, NOTCH2, RTN4R, WIF1, GFAP, MKI67, MSI1, ICAM1, POU5F1, DLL1
Column: 12265_2018_9835_MOESM1_ESM.docx-1-Protein; 12265_2018_9835_MOESM1_ESM.docx-2-Protein
Caption: serum and CSF samples in all the pre- and postoperative groups, including CX3CR1, DCLK1, HE**S1**  (DOCX 799 kb)

Genes (39): OLIG1, SFRP2, TRRAP, CSNK2B, FZD4, CNTF, SMAD9, GLI2, MDGA1, FZD9, MMP2, PMP2, SOX2, PDPN, NEUROD1, ITGA2, ITGA6, GFAP, CHI3L1, NCAM1, SOX10, SFRP4, TWIST2, GAD2, CAMK2G, FABP7, VIM, MELK, SIRT2, GMFB, RTN4R, BMI1, SMARCA4, FZD2, IL6, SLIT2, BMPR1B, GPNMB, GLI1
Column: 12265_2018_9835_MOESM1_ESM.docx-3-Serum_protein
Caption: serum and CSF samples in all the pre- and postoperative groups, including CX3CR1, DCLK1, HE**S1**  (DOCX 799 kb)

Genes (18): CSPG4, VIM, PDPN, FZD2, ICAM1, GPNMB, GFAP, IL6, SFRP4, CSNK2B, SOX2, FABP7, FN1, CX3CL1, CHI3L1, IL1B, DLL1, ITGA2
Column: 12265_2018_9835_MOESM1_ESM.docx-4-CSF_Protein
Caption: serum and CSF samples in all the pre- and postoperative groups, including CX3CR1, DCLK1, HE**S1**  (DOCX 799 kb)

Genes (20): FABP7, SIRT2, RTN4R, SLIT2, MGMT, IQGAP1, VIM, PMP2, IL6, OLIG1, IL33, CDCP1, NCAM1, CNTF, FZD9, ITGA2, CHI3L1, SOX2, GAD2, TWIST2
Column: 12265_2018_9835_MOESM1_ESM.docx-5-Serum_protein
Caption: serum and CSF samples in all the pre- and postoperative groups, including CX3CR1, DCLK1, HE**S1**  (DOCX 799 kb)

Genes (7): SFRP4, SOX2, GFAP, GMFB, IL6, CSNK2B, VIM
Column: 12265_2018_9835_MOESM1_ESM.docx-6-CSF_Protein
Caption: serum and CSF samples in all the pre- and postoperative groups, including CX3CR1, DCLK1, HE**S1**  (DOCX 799 kb)

Genes (45): GPNMB, FZD2, SLIT2, IL6, ITGA6, TRRAP, SOX10, TWIST2, SFRP4, FZD9, GFAP, GLI1, VIM, CAMK2G, SOX2, FABP7, GAD2, GMFB, CSNK2B, PMP2, BMPR1B, NEUROD1, MDGA1, ITGA2, MMP2, SMAD9, NCAM1, IQGAP1, GLI2, RTN4R, MELK, SIRT2, SFRP2, DLL1, CHI3L1, OLIG1, POU5F1, PDPN, CNTF, EZH2, FZD4, NR2C2, SMARCA4, BMI1, NOTCH2
Column: 12265_2018_9835_MOESM1_ESM.docx-7-Serum_protein
Caption: serum and CSF samples in all the pre- and postoperative groups, including CX3CR1, DCLK1, HE**S1**  (DOCX 799 kb)

Genes (15): CX3CL1, SFRP4, VIM, IL1B, ICAM1, SOX2, IL6, GFAP, SMARCA4, CSNK2B, CHI3L1, DLL1, CSPG4, FZD2, ITGA2
Column: 12265_2018_9835_MOESM1_ESM.docx-8-CSF_protein; 12265_2018_9835_MOESM1_ESM.docx-9-CSF_protein
Caption: serum and CSF samples in all the pre- and postoperative groups, including CX3CR1, DCLK1, HE**S1**  (DOCX 799 kb)

Genes (14): DLL1, ITGA2, CHI3L1, VIM, GLI2, SFRP4, GPNMB, GFAP, IL6, ICAM1, FABP7, FZD2, CX3CL1, CSPG4
Column: 12265_2018_9835_MOESM1_ESM.docx-10-CSF_protein
Caption: serum and CSF samples in all the pre- and postoperative groups, including CX3CR1, DCLK1, HE**S1**  (DOCX 799 kb)

Genes (36): PMP2, GLI1, CAMK2G, NOTCH2, SLIT2, MELK, GMFB, CHI3L1, NEUROD1, OLIG1, CSNK2B, TWIST2, SOX2, MDGA1, MMP2, IL6, GLI2, GFAP, NCAM1, TRRAP, VIM, RTN4R, ITGA2, BMI1, FZD2, GAD2, FZD9, ITGA6, NR2C2, BMPR1B, FZD4, SFRP2, GPNMB, SFRP4, FABP7, SMAD9
Column: 12265_2018_9835_MOESM1_ESM.docx-11-Serum_Protein
Caption: serum and CSF samples in all the pre- and postoperative groups, including CX3CR1, DCLK1, HE**S1**  (DOCX 799 kb)

Genes (27): IL1B, CSPG4, CSNK2B, SOX2, FZD2, ICAM1, GPNMB, ITGA6, CD44, GAD2, BMI1, DLL1, FABP7, GFAP, TRRAP, IL6, TWIST2, ITGA2, NOTCH4, NF1, CDCP1, SMARCA4, CHI3L1, CX3CL1, BMPR1B, FN1, PDPN
Column: 12265_2018_9835_MOESM1_ESM.docx-12-CSF_Protein
Caption: serum and CSF samples in all the pre- and postoperative groups, including CX3CR1, DCLK1, HE**S1**  (DOCX 799 kb)

Genes (30): GLI2, ITGA2, MDGA1, IL6, PXN, BMPR1B, NEUROD1, CHI3L1, NCAM1, FZD9, GPNMB, TRRAP, GFAP, SFRP4, SOX10, BMI1, CSNK2B, MGMT, OLIG1, CNTF, VIM, NF1, PMP2, MELK, SOX2, TWIST2, RTN4R, SIRT2, SFRP2, FABP7
Column: 12265_2018_9835_MOESM1_ESM.docx-13-Serum__Protein
Caption: serum and CSF samples in all the pre- and postoperative groups, including CX3CR1, DCLK1, HE**S1**  (DOCX 799 kb)

Genes (11): CSNK2B, IL6, CHI3L1, IQGAP1, GLI2, SFRP4, GFAP, CX3CL1, ICAM1, CSPG4, VIM
Column: 12265_2018_9835_MOESM1_ESM.docx-14-CSF_Protein
Caption: serum and CSF samples in all the pre- and postoperative groups, including CX3CR1, DCLK1, HE**S1**  (DOCX 799 kb)

Genes (16): FZD2, NF1, CSPG4, NOTCH2, MGMT, SMAD9, SFRP2, NR2C2, DLL1, BMPR1B, VIM, BMI1, SIRT2, ITGA2, GLI1, CSNK2B
Column: 12265_2018_9835_MOESM1_ESM.docx-15-Serum_protein
Caption: serum and CSF samples in all the pre- and postoperative groups, including CX3CR1, DCLK1, HE**S1**  (DOCX 799 kb)

Genes (9): DLL1, GPNMB, SFRP4, RTN4R, CDCP1, WIF1, IL1B, FN1, MDGA1
Column: 12265_2018_9835_MOESM1_ESM.docx-16-CSF_protein
Caption: serum and CSF samples in all the pre- and postoperative groups, including CX3CR1, DCLK1, HE**S1**  (DOCX 799 kb)

Genes (35): SOX2, FABP7, GAD2, TRRAP, PMP2, GLI1, CNTF, TWIST2, CAMK2G, FZD2, BMPR1B, SFRP2, SLIT2, ITGA2, MMP2, DLL1, CSNK2B, PXN, GFAP, RTN4R, GPNMB, IL6, FZD9, OLIG1, BMI1, SOX10, MELK, SFRP4, VIM, NCAM1, NEUROD1, GLI2, MDGA1, CHI3L1, SIRT2
Column: 12265_2018_9835_MOESM1_ESM.docx-17-Serum_protein
Caption: serum and CSF samples in all the pre- and postoperative groups, including CX3CR1, DCLK1, HE**S1**  (DOCX 799 kb)

Genes (16): PDPN, GFAP, VIM, SOX2, CSNK2B, FABP7, DLL1, CSPG4, CHI3L1, ICAM1, ITGA2, CX3CL1, FZD2, IL6, SFRP4, GLI2
Column: 12265_2018_9835_MOESM1_ESM.docx-18-CSF_protein
Caption: serum and CSF samples in all the pre- and postoperative groups, including CX3CR1, DCLK1, HE**S1**  (DOCX 799 kb)

Genes (34): NOTCH2, FABP7, IQGAP1, CAMK2G, BMPR1B, FZD4, BMI1, GAD2, MDGA1, FZD2, PMP2, CHI3L1, ITGA6, CSPG4, SOX2, GMFB, SMARCA4, SFRP2, GPNMB, IL6, RTN4R, SFRP4, GLI2, CSNK2B, GLI1, SLIT2, NCAM1, NR2C2, SMAD9, PDPN, TRRAP, FZD9, TWIST2, MMP2
Column: 12265_2018_9835_MOESM1_ESM.docx-19-Serum_protein
Caption: serum and CSF samples in all the pre- and postoperative groups, including CX3CR1, DCLK1, HE**S1**  (DOCX 799 kb)

Genes (17): GPNMB, FN1, NF1, CDCP1, ITGA2, IL1B, MMP2, RTN4R, DLL1, CSPG4, IL6, CHI3L1, CX3CL1, ICAM1, IQGAP1, SIRT2, CD44
Column: 12265_2018_9835_MOESM1_ESM.docx-20-CSF_protein
Caption: serum and CSF samples in all the pre- and postoperative groups, including CX3CR1, DCLK1, HE**S1**  (DOCX 799 kb)

Genes (11): NOTCH4, MMP2, NF1, CAMK2G, SLIT2, VIM, CSPG4, MGMT, SFRP2, FN1, FZD2
Column: 12265_2018_Article_9835.nxml--Serum_protein
Caption: developing postoperative delirium. For a summary of the markers of greatest interest, see Table **10**  Summary of most interesting proteinsIL6GFAPCSPG4CX3CR1KLF6TR4EZH2NF1

Genes (10): FZD4, MGMT, TWIST2, IL1B, NOTCH4, GAD2, BMI1, BMPR1B, PXN, ITGA2
Column: 12265_2018_Article_9835.nxml--CSF_Protein
Caption: developing postoperative delirium. For a summary of the markers of greatest interest, see Table **10**  Summary of most interesting proteinsIL6GFAPCSPG4CX3CR1KLF6TR4EZH2NF1

Genes (8): NR2C2, CX3CR1, GFAP, KLF6, IL6, CSPG4, NF1, EZH2
Column: 12265_2018_Article_9835.nxml--Protein
Caption: developing postoperative delirium. For a summary of the markers of greatest interest, see Table **10**  Summary of most interesting proteinsIL6GFAPCSPG4CX3CR1KLF6TR4EZH2NF1

Paper: PMC6294830
